Source: Rummagene, which extracts columns of genes from supplementary tables. Genes are given as human symbols even where the study used another organism, and not in the table's order.

Genes (8): CASP14 DDIT4 DTX3L IFI16 NDRG1 PARP9 SAMHD1 SP100
Column: 12943_2024_2055_MOESM5_ESM.xlsx-overlap_genes-Unnamed_7; 12943_2024_2055_MOESM5_ESM.xlsx-overlap_genes-Unnamed_20; 12943_2024_2055_MOESM5_ESM.xlsx-overlap_genes-Unnamed_37; 12943_2024_2055_MOESM5_ESM.xlsx-gene_list-mRNA_m5C_DDR

Genes (265): AASS ADAMTS10 ADAMTS4 ADAMTSL4 ADGRG3 AKAP3 ANO7 AOC3 APLN ARHGAP28 ARHGAP45 ARLN ARRDC3 ARVCF ATP2A3 ATP8B4 B4GALNT3 B4GALNT4 BIRC3 BRDT BTBD8 C1S CALHM6 CAMP CAPN3 CASKIN1 CASP1 CCL8 CCR3 CCR4 CD40 CFAP20DC CFAP69 CFH CFI CHAC1 CHI3L1 CHST10 CIMAP1B CIMIP2A CLDN7 CLEC2B CMPK2 CMTM3 COXFA4L3 CP CPS1 CRABP2 CRIPTO CSF1 CSGALNACT1 CTSS CXCL3 CXCL8 CXCR6 CYP19A1 CYP20A1 CYS1 CYSRT1 DDX60 DHX58 DNAH11 EFCAB13 ENDOU ENKUR EPSTI1 ERRFI1 ESPN F8A3 FABP3 FAM221A FAM227B FAM9C FANK1 FAP FGF11 FGF21 FGFR3 FGL1 FGR FLT4 FOXA1 FOXF1 GAL3ST4 GAREM1 GATA5 GBP1 GCNT4 GDPD1 GJB7 GNAT1 GOLGA6L19 GOLGA6L2 GOLGA8A GPR150 GPR39 GPT GRIN2B H1-0 H2AP HACD4 HAS2 HEY1 HFM1 HK2 HLA-DQB1 HOGA1 HVCN1 ID1 IDUA IFI27 IFI35 IFI44 IFIH1 IFIT1 IGFBP7 IL15RA IL1A IL1B IL2RG IL32 INAVA IRAK1BP1 IRF9 KANK3 KCNH5 KCNJ1 KCNJ2 KCTD11 KDM7A KLHDC1 KLHDC7B KNDC1 KRABD2 KRTAP5-9 LAMP3 LIF LIPH LMO2 LRG1 LRMDA LRRN3 MAB21L4 MAFA MATN3 MB MLLT11 MME MMP13 MMP7 MT1F MT2A MUSTN1 NAMPT NANOG NAT14 NDUFA7 NES NID1 NPM2 NRIP1 NRXN1 NTF4 OAS2 OR1J4 P2RY6 PARP10 PARP12 PARP14 PCDHA1 PCDHB10 PCDHGB6 PCGF6 PCP2 PELI2 PGF PHETA2 PI3 PJVK PLAC1 PLOD2 PLXNC1 PNOC POSTN PPP1R3G PRB4 PROC PRR29 PSMB9 PTPRCAP PTPRN PTX3 RARRES1 RBM11 RBP7 RCOR2 REC8 RENBP RNF144B RNF183 RNF224 RUNDC3B S100P SAA2 SAT1 SCN1A SERPINB10 SFRP1 SHFL SHISA2 SIRPB1 SIRPB2 SLC2A12 SLC6A15 SLCO1C1 SLCO4A1 SLFN5 SLITRK6 SMIM9 SNAP25 SNCAIP SOX15 SPHK1 SPINK13 SPINK9 SPRY3 SRSF12 STC2 STEAP2 STON1 SYNGR4 SYTL5 TAP1 TCF21 TCP11L2 TLDC2 TMEM140 TMEM145 TMEM190 TMEM212 TMEM45A TMEM74B TNFAIP6 TNFRSF14 TPTE2 TRANK1 TRIM21 TRIM38 TRIM56 TUBB1 TUBB8 TYMP UGT1A10 VEGFA VIT VLDLR ZBED1 ZFP2 ZMAT1 ZNF234 ZNF395 ZNF480 ZNF483 ZNF518B ZSWIM4
Column: 12943_2024_2055_MOESM5_ESM.xlsx-gene_list-mRNA-seq

Genes (1336): A2M AACS AAGAB ABCA3 ABCB7 ABCB9 ABCC12 ABCC2 ABCF2 ABHD14B ABHD6 ABLIM3 ABO ABTB2 ACACB ACAD11 ACAD9 ACBD4 ACOT7 ACOT9 ACSBG1 ACSM6 ACTG1 ACTN3 ACTR3C ACVR2A ACY3 ADA2 ADAM19 ADAM21 ADAM23 ADAM33 ADAMTS15 ADAMTS2 ADAMTS9 ADAMTSL2 ADAR ADCYAP1 ADGRA2 ADGRD2 ADGRE2 ADGRG3 ADGRV1 ADORA1 ADRA1A AFMID AGBL2 AGBL5 AGTR1 AIF1L AK7 AK8 AKAP12 AKAP9 AKNA AKR1C2 AKR1C3 AKT3 AKTIP ALAD ALAS2 ALG1 ALOX15 ALOXE3 AMOT AMOTL1 AMY1A ANGPTL2 ANKRD12 ANKRD18A ANKRD18B ANKRD24 ANKRD46 ANKRD6 ANKZF1 ANO3 ANTXR2 ANXA6 AOPEP AP2A2 APCDD1L APOF APOL2 APOL3 APOM AQP2 ARFGEF3 ARHGAP10 ARHGAP36 ARHGAP6 ARID4A ARID4B ARL3 ARMC9 ARMH1 ASGR1 ASL ASPA ASTN1 ASTN2 ATG13 ATG9B ATP11A ATP1A1 ATP1B1 ATP6V1E1 ATP8B1 ATP8B2 ATP9A ATXN7L1 AXIN2 AZIN2 BAHD1 BAZ1A BBX BCO2 BDP1 BEST4 BET1 BFSP1 BGN BICDL1 BMP8B BRD1 BRD10 BRF2 BTN2A1 BTN2A2 BTRC BUB1 C11orf87 C14orf180 C19orf38 C19orf44 C1QTNF6 C1orf50 C2CD4C C2orf81 C3 C3orf62 C4A C4B C5AR1 C5orf63 C9orf50 CA5A CABIN1 CABYR CACNA1A CACNA1B CACNA1E CACNA1G CACNA1S CACNA2D2 CACNG6 CACNG8 CAMK2A CAMK2G CAMKK1 CAMKV CAPN14 CAPN5 CARD16 CASK CASP8AP2 CASTOR2 CASZ1 CATSPER1 CATSPER2 CBFA2T2 CBFA2T3 CBLB CBLN3 CBR1 CBX2 CCDC136 CCDC191 CCDC40 CCDC66 CCDC74B CCDC80 CCDC88C CCL17 CCL24 CCL28 CCM2L CCR9 CD101 CD163 CD38 CD4 CDAN1 CDC42EP3 CDCP1 CDH12 CDH15 CDH18 CDH22 CDH23 CDH3 CDH5 CDH8 CDK10 CEACAM18 CEL CELF3 CELF4 CELF5 CEMIP CENPE CEP104 CEP120 CEP128 CEP350 CEP57L1 CES1 CES3 CETN3 CETP CFAP44 CFAP54 CFAP74 CFC1 CHD6 CHD7 CHDH CHFR CHRDL1 CHRDL2 CHRM5 CHRNA2 CHRNB2 CHST5 CIAO2A CIB2 CIB3 CIB4 CIITA CITED1 CLCN1 CLEC18A CLEC18C CLEC4D CLIP4 CLTCL1 CMBL CMIP CMTM7 CNGB1 CNIH3 CNNM1 CNNM2 CNP CNTD1 CNTNAP4 COG2 COL11A1 COL13A1 COL20A1 COL22A1 COL4A1 COL4A2 COL4A5 COL4A6 COL9A3 COLGALT2 COLQ CPLX2 CPNE2 CPNE5 CPSF1 CPSF4L CRACR2A CREB3L2 CREB3L3 CRHR1 CROT CRPPA CRYAB CSF2RB CSPP1 CTNNA2 CUX1 CWC25 CWF19L2 CXorf51A CYB5R5 CYBB CYFIP2 CYP1A1 DAB1 DAG1 DALRD3 DAPK1 DARS1 DBF4 DBH DCP1A DCST2 DDR2 DEFB103B DENND5B DEPTOR DERA DESI2 DGAT2 DGKD DGKK DHH DIAPH2 DIP2C DIRAS1 DIS3L2 DISC1 DLK1 DLX6 DMBT1 DMBX1 DNAAF1 DNAAF3 DNAH17 DNAH2 DNAH5 DNAI1 DNAJC1 DNAJC22 DNM3 DNMT3L DNPEP DOCK2 DOCK3 DOK3 DOP1B DPEP3 DPP3 DPYSL4 DRC1 DRC10 DRC3 DTNA DUSP9 DYSF DZIP1L EBF4 EBI3 EDC3 EEF1AKMT3 EFCAB6 EFCAB8 EFHC2 EFNA4 EFNB2 EGR3 EIF2D EIF3G ELMO2 ELN EMC2 EMID1 EML6 ENDOD1 ENTPD6 EPN1 EPN2 EPPIN-WFDC6 ERBB2 ERGIC1 ERICH2 ESAM ESYT2 ETFDH ETNK2 EVA1C EXOC3L1 EXOC3L2 EXOC4 FADS2 FAH FAM120AOS FAM131A FAM131C FAM13A FAM151A FAM156A FAM161B FAM162A FAM167A FAM168A FAM170A FAM171A1 FAM184B FAM186B FAM187A FAM229B FAM25G FAM47C FAT2 FAT4 FBH1 FBLN7 FBXW9 FCAMR FCGBP FCHSD1 FCHSD2 FECH FGA FGD5 FGL2 FHAD1 FIBCD1 FLVCR2 FLYWCH1 FMNL1 FMNL3 FN1 FOXA3 FOXD4L3 FOXD4L6 FPR1 FRG1 FRMD4B FRMPD3 FST FUT1 FUT8 FYCO1 FYRD1 G0S2 GAB3 GAGE12D GAGE8 GAL3ST1 GAL3ST3 GALNS GALNT18 GALNT4 GAPDH GARIN1B GARIN3 GBP3 GCDH GDPD4 GFY GGCX GGH GGT7 GINS2 GKN2 GLG1 GLP2R GLYAT GLYCTK GMEB1 GNA15 GNAL GNAS GNL3L GOLGA1 GOLGA4 GOLGA6A GOLGA6B GOLGA6C GOLGA6D GOLGA6L1 GOLGA6L22 GOLGA8J GOLGA8M GPATCH8 GPER1 GPI GPLD1 GPR143 GPR153 GPR32 GPR61 GREB1L GREM1 GRIK3 GRIN3B GRIP1 GRIP2 GSDMB GSDMC GSE1 GSTT2B GTF2A1 GTF2IRD2B GTPBP1 GTPBP10 GTPBP4 GUSB GYS1 H3C1 HAP1 HAPLN4 HAVCR1 HCN3 HDAC5 HDX HEATR3 HERC5 HERC6 HIBADH HIP1 HIVEP1 HJV HK1 HLA-C HMCN2 HOXB13 HOXB3 HOXB6 HP HPCAL4 HPD HPGDS HPS1 HS1BP3 HSD17B11 HSFX2 HSPA12A HSPD1 HTR1D HTRA3 HUWE1 HYDIN IER2 IFFO1 IFI27L1 IFNA13 IFNGR1 IFT52 IFT88 IGDCC4 IGF2BP2 IGFBP3 IGLON5 IKZF2 IL12B IL12RB1 IL17REL IL23R IL4R INPP5B IPO5 IREB2 IRF5 IRF6 ISX ITGAD ITGB7 ITPKB IWS1 IZUMO1 JAK3 JAKMIP2 JAM2 JTB KATNAL1 KCNAB1 KCND1 KCNE1 KCNH4 KCNJ12 KCNJ14 KCNJ9 KCNMA1 KCNN3 KCNQ1 KCNS1 KCNS3 KCNT1 KCTD12 KCTD19 KDM5B KEL KIAA0513 KIAA0825 KIAA1328 KIAA1549 KIAA1549L KIF17 KIF1B KIF20B KIF5C KIFAP3 KIZ KLF11 KLF12 KLHL20 KMT2C KMT2E KRT15 KRT27 KRT71 KRTAP2-4 KSR2 LAMA1 LARGE1 LCN6 LDAF1 LDB3 LDHA LDHD LEP LGMN LHX4 LIMA1 LIMK2 LINGO1 LITAF LMAN2L LMF1 LMTK2 LPA LPAR1 LPIN2 LRCH3 LRFN3 LRP1B LRP4 LRRC23 LRRC3 LRRC36 LRRC61 LRRC71 LRRTM2 LSM8 LTBP2 LUZP1 LYPD6 LYZL4 LZTS3 MACF1 MAD2L1BP MADD MAGEA1 MAGEA11 MAGEA2 MAGEA2B MAJIN MALRD1 MAP6 MAP7D1 MARF1 MARVELD3 MAST1 MATN4 MB21D2 MBD5 MCMBP MDGA1 MEAK7 MECP2 MED6 MEGF6 MEGF8 MESP1 METTL8 MGAT4C MGAT5 MICAL2 MICAL3 MID1 MID1IP1 MID2 MIOX MIPEP MITF MLEC MLLT3 MLPH MLST8 MMP24 MOB3A MOBP MOGAT3 MORN1 MPDZ MPP2 MRC2 MRI1 MRM1 MROH5 MRPS18C MS4A1 MS4A3 MSL3 MT1G MTCH1 MTCL1 MTIF2 MTMR11 MTNAP1 MTRFR MTURN MUC12 MUC16 MUC2 MXI1 MXRA7 MYBPC1 MYBPH MYH14 MYH7 MYH7B MYLK MYO15A MYO18A MYO18B MYO1D MYO5C MYO7A MYOCD MYOZ2 MYRF MYT1 MYT1L N4BP1 NAA11 NAAA NAT9 NAV3 NBEA NBPF10 NBPF12 NBPF14 NBPF8 NBR1 NCAM1 NCAPG2 NCAPH NCLN NCOA2 NDNF NDRG4 NEB NEIL2 NEK6 NEU1 NEURL3 NFAM1 NFASC NFKB2 NFKBIE NHERF4 NHLRC3 NKAIN4 NKD1 NKX2-8 NLE1 NLRC5 NLRP13 NOC4L NOL9 NOX1 NPEPL1 NPIPA3 NPNT NRBF2 NRF1 NRG1 NRK NSD3 NSDHL NT5DC1 NTRK1 NTSR1 NUAK2 NUDCD3 NUGGC NUP210L NUP50 NUP93 NXNL1 NYNRIN OARD1 OBP2A OBSCN ODAD4 OLFML1 OLFML2B OMP OPA3 OPN1MW OPN4 OPRL1 OPTC OR13C2 OR1L6 OR1N2 OR2A2 OR2A42 OR2AE1 OR2AP1 OR2L2 OR4D10 OR4F29 OR51B5 OR5L1 OR5P3 OR7E24 ORAI2 OSBPL8 OSM OTOG OTUD7A OXA1L OXTR P2RX5 P2RY2 P2RY8 P3H3 P4HA2 PABIR3 PABPC5 PACS1 PAGE3 PAK3 PALB2 PALM2AKAP2 PAM PAN3 PAPPA2 PAQR8 PARP6 PARS2 PARVG PAX2 PAX5 PCDH11X PCDHA12 PCDHB12 PCDHB8 PCDHGA11 PCDHGA12 PCDHGC3 PCYT1B PDE2A PDE4C PDE4D PDE4DIP PDE8B PDGFRB PDK3 PDP2 PDXK PEX11B PEX5L PFDN4 PFKFB3 PFKP PGA5 PGAP6 PGBD1 PGBD5 PGK1 PHACTR4 PHF11 PHF21B PHKA2 PHLPP1 PIGR PIWIL1 PKD1L3 PLAT PLCH1 PLCXD2 PLD2 PLD5 PLEKHG4B PLEKHM1 PLEKHM3 PLIN5 PLTP PLVAP PLXND1 PMFBP1 PNPLA7 PODNL1 POLR3B POMGNT2 POU2F3 PPARD PPARGC1A PPFIBP2 PPIE PPIG PPME1 PPOX PPP1R3E PRADC1 PREX1 PRG4 PRICKLE4 PRKAG2 PRKCB PRKCG PRKX PRPF3 PRRG2 PRRX1 PRRX2 PRSS27 PRSS54 PRX PSD3 PSEN2 PSMD7 PTCH1 PTK2B PTK6 PTPN3 PTPRB PTPRH PTPRJ PTPRZ1 QNG1 QRFP QRSL1 RAB3IP RAB42 RAB6B RAB8B RAB9B RABIF RALGAPA1 RALGAPA2 RAPGEFL1 RASSF9 RAX2 RBM4 RBM43 RCN3 RD3 RECK RELB REST RFPL2 RFX2 RGN RGS16 RGS3 RGS7 RHEX RHOG RHOXF2B RIBC1 RIGI RILPL1 RIMS3 RIOK3 RIPOR3 RNASEL RND3 RNF112 RNF144A RNF157 RNF166 RNF207 RNF213 RNF223 RNF25 RNF31 RNF39 ROCK1 ROPN1B RP2 RPH3A RPRD2 RPS6KA2 RPTN RRAD RRP15 RRP1B RSF1 RSPH6A RSRP1 RTL5 RUNX1 RUSC2 RXRA RYR2 SAP18 SBK1 SCAND3 SCN11A SCN5A SCRN3 SDE2 SDHD SEC11C SEC14L5 SEC31B SEC61A1 SEC63 SEL1L3 SEMA3F SEMA3G SEMA4B SEMA4C SEMA4D SERPINB1 SERPINC1 SERTAD1 SESTD1 SEZ6L SFMBT2 SGK2 SH3KBP1 SH3RF2 SHC2 SHROOM4 SIM2 SKOR1 SLC13A2 SLC22A13 SLC22A14 SLC22A17 SLC22A6 SLC25A19 SLC25A35 SLC25A41 SLC25A51 SLC25A53 SLC28A1 SLC29A3 SLC34A1 SLC35E2B SLC35F5 SLC37A1 SLC37A2 SLC37A4 SLC45A4 SLC46A1 SLC47A1 SLC5A10 SLC5A4 SLC60A1 SLC6A13 SLC6A14 SLC6A17 SLC6A18 SLC6A19 SLC6A3 SLC6A5 SLC6A8 SLC8B1 SLC9A5 SLIT1 SLITRK4 SLPI SLTM SLX4IP SMAD3 SMC1B SMCR8 SMDT1 SMIM5 SMOC2 SNAP23 SNED1 SNRNP200 SNRPN SNTA1 SNUPN SNX22 SNX29 SOCS5 SOHLH1 SORBS1 SORL1 SPAG6 SPATA31C2 SPATA9 SPATS2L SPDYE3 SPECC1L SPEF2 SPEN SPG7 SPMAP2L SPMIP4 SPTBN4 SRCIN1 SRGAP2B SRGAP3 SRP19 SRPK3 SRRM4 SSC4D SSX4B ST7 STAG3 STARD13 STARD8 STARD9 STAT6 STK36 STMN3 STMND1 STOX2 STRA6 STRA8 STRADB STYK1 SULT6B1 SV2A SYNE1 SYT15 SYTL3 SYTL4 TACC2 TACR2 TAL1 TARBP1 TAS2R41 TAS2R5 TAS2R9 TBC1D10A TBC1D22A TBC1D24 TBC1D26 TBC1D8B TBX1 TBX15 TBX5 TBX6 TCAF1 TCAF2 TCEAL2 TCEAL3 TCF7L1 TCN2 TCP11X2 TECPR2 TENM1 TENM2 TENT5B TERF2 TERT TESPA1 TET1 TEX35 TEX9 TFAM TFEB TFEC TGFBR3 THAP2 THBS4 THEMIS2 THRA TIAM1 TIAM2 TIFA TK2 TLCD2 TM4SF18 TM6SF1 TMC3 TMC5 TMC7 TMEM119 TMEM174 TMEM18 TMEM185A TMEM191B TMEM207 TMEM220 TMEM235 TMEM52B TMEM72 TMEM86A TMEM8B TMEM92 TMIE TMOD1 TMPRSS6 TMT1A TMUB2 TNFRSF13B TNFSF4 TNKS TNNI1 TNNI2 TNNT3 TNS1 TNS3 TOGARAM2 TPBG TRAF1 TRAPPC10 TREH TRIM34 TRIM35 TRIM43 TRIM43B TRIM49 TRIM66 TRIOBP TRMT5 TRPC6 TRPC7 TRPM2 TRPM6 TSC1 TSHZ3 TSNAXIP1 TSPAN5 TTC12 TTC23 TTC28 TTLL13 TTLL4 TTLL5 TTLL6 TTLL9 TTN TULP1 TXNDC16 TXNIP TYROBP UBE2I UBE2S UBN1 UGGT2 UGT1A4 ULK1 UNC13B UNC5B UNC93A UNC93B1 UNKL UQCR11 USF1 USP2 USP25 USP27X USP31 USP33 USP35 USP4 USP54 UTP25 VCPIP1 VDAC1 VGLL4 VHLL VIL1 VPS16 VPS36 VPS39 VPS52 VPS72 VSIG8 VSIR VSTM2L VWA3A VWA7 VWF WDR72 WDR86 WDR93 WDR97 WFDC1 WFDC5 WHAMM WIPI1 WNT11 WSB2 WWC3 XKR8 YEATS2 YPEL1 ZBED8 ZC3H11D ZC3H12D ZC3H6 ZCCHC17 ZCCHC18 ZCCHC9 ZCWPW1 ZDHHC11 ZDHHC4 ZDHHC9 ZEB1 ZFAND6 ZFP64 ZFR2 ZFYVE26 ZFYVE28 ZG16 ZIC1 ZKSCAN2 ZKSCAN7 ZMYM1 ZNF121 ZNF135 ZNF18 ZNF184 ZNF19 ZNF202 ZNF331 ZNF337 ZNF397 ZNF398 ZNF415 ZNF438 ZNF44 ZNF467 ZNF488 ZNF490 ZNF558 ZNF571 ZNF574 ZNF605 ZNF609 ZNF619 ZNF662 ZNF667 ZNF688 ZNF705A ZNF705B ZNF705D ZNF726 ZNF773 ZNF789 ZNF790 ZNF827 ZNF836 ZNF862 ZNF865 ZSCAN20 ZSCAN22
Column: 12943_2024_2055_MOESM5_ESM.xlsx-gene_list-m5C-seq

Genes (598): AATF ABL1 ABRAXAS1 ACKR3 ACTL6A ACTR8 AEN AKT1 ALKBH1 ALKBH2 ALKBH3 ALKBH7 ALKBH8 ANKLE1 ANKRD1 APAF1 APBB1 APC APEX1 APLF APTX ASCC1 ASCC2 ASCC3 ASF1A ASH2L ASTE1 ATAD5 ATF2 ATM ATMIN ATR ATRIP ATRX AUNIP AURKA BABAM1 BABAM2 BACH1 BAD BAG6 BAK1 BARD1 BATF BAX BCCIP BCL2A1 BCL2L1 BCL2L10 BCL2L11 BCL2L12 BCL2L2 BCL3 BCLAF1 BID BLM BOD1L1 BOK BRAT1 BRCA1 BRCA2 BRCC3 BRD4 BRIP1 BRSK1 BTG2 CARM1 CASP3 CASP9 CBL CBX1 CBX3 CBX5 CBX8 CCAR2 CCDC13 CCNB1 CCND1 CCNK CD44 CD74 CDC14B CDC5L CDIP1 CDK1 CDK2 CDK3 CDK5RAP3 CDK9 CDKN1A CDKN1B CDKN2AIP CDKN2D CEBPG CENPS CEP164 CEP63 CETN2 CFAP410 CGAS CHAF1A CHAF1B CHCHD6 CHD1L CHEK1 CHEK2 CHRNA4 CIB1 CIDEB CINP CLOCK CLSPN CLU CNOT1 CNOT10 CNOT11 CNOT12 CNOT2 CNOT3 CNOT6 CNOT6L CNOT7 CNOT8 CNOT9 COPS2 COPS3 COPS4 COPS5 COPS6 COPS7A COPS7B COPS8 CRADD CRIP1 CRY1 CSNK1E CTLA4 CUL4A CUL4B CXCL12 DCPH1 DDB1 DDB2 DDIAS DDIT3 DDX11 DDX39B DDX5 DHX9 DMAP1 DNA2 DNAJA1 DONSON DOT1L DTL DYRK1A DYRK2 DYRK3 E2F1 E2F4 E2F7 E2F8 EEF1E1 EEPD1 EGFR EID3 EIF2AK4 ELL3 EME1 EME2 EMSY ENDOV EP300 EPC2 EPHA2 ERCC1 ERCC4 ERCC6 ERCC8 ETAA1 EXO1 EYA1 EYA2 EYA3 EYA4 FAAP20 FAN1 FANCA FANCC FANCD2 FANCF FANCG FBH1 FBXO4 FBXO45 FBXO5 FBXO6 FEM1B FGF10 FMN2 FMR1 FNIP2 FOXM1 FOXN3 FOXO1 FOXO3 FOXO4 FTO FZR1 GADD45A GIGYF2 GML GPS1 GRB2 GTF2H1 GTF2H3 GTF2H4 GTSE1 H2AX HELB HERC2 HIC1 HINFP HIPK1 HIPK2 HMGA2 HMGB1 HMGB2 HMOX1 HNRNPK HPF1 HSF1 HTRA2 HUS1 HUS1B IER3 IGHMBP2 IKBKE IKBKG IMMP2L ING2 ING4 INIP INO80 INO80B INO80C INO80D INO80E INTS7 IRF3 JMY KAT5 KDM1A KIF22 KIN KMT5A LIG1 LIG3 LIG4 LYN MACROD1 MACROD2 MAD2L2 MAEL MAP3K20 MAPK1 MAPK12 MAPK14 MAPK15 MAPK3 MAPKAPK2 MAPT MARCHF7 MASTL MBD4 MCL1 MCM7 MCM8 MCM9 MCRS1 MCTS1 MDC1 MDM2 MDM4 MEN1 METTL3 MGME1 MGMT MICA MIF MLH1 MMS19 MNAT1 MNDA MOAP1 MORF4L2 MPG MRE11 MRNIP MRPS11 MRPS26 MRPS35 MRPS9 MSH2 MSH3 MSH6 MSX1 MUC1 MUS81 MUTYH MYC MYO6 NABP1 NABP2 NACC2 NBN NCOA6 NEDD4 NEK1 NEK11 NEK4 NFATC4 NFRKB NIPBL NKX3-1 NONO NOP53 NPAS2 NPM1 NSMCE1 NSMCE3 NSMCE4A NUAK1 NUDT1 NUPR1 NUPR2 OGG1 OTUB1 PAGR1 PARG PARK7 PARP1 PARP2 PARP3 PARP4 PARPBP PAXIP1 PAXX PCBP4 PCLAF PCNA PDS5A PDS5B PEA15 PHF1 PIAS4 PIDD1 PIERCE1 PIF1 PIK3R1 PLA2R1 PLAGL1 PLK1 PLK2 PLK3 PMAIP1 PNKP POLA1 POLB POLD1 POLD2 POLD3 POLD4 POLE POLE2 POLE3 POLG2 POLH POLI POLK POLQ PPM1D PPP1R10 PPP1R15A PPP5C PRKDC PRMT1 PRPF19 PSEN1 PSMD10 PSME4 PTPN11 PTTG1 PTTG1IP PWWP3A PYHIN1 RAD1 RAD17 RAD23B RAD50 RAD51 RAD51AP1 RAD51B RAD51C RAD51D RAD52 RAD54L RAD9A RAD9B RBBP5 RBBP8 RBL2 RBM14 RBM17 RBM24 RBX1 RCOR1 RECQL RECQL4 RECQL5 RFC1 RFC2 RFC3 RFC4 RFC5 RFWD3 RGCC RHNO1 RIF1 RINT1 RMI2 RNASEH2B RNF113A RNF168 RNF169 RNF8 RPA2 RPA3 RPAIN RPL26 RPS27A RPS27L RPS3 RPS6KA6 RRM2B RTEL1 RUVBL1 RUVBL2 SESN2 SETD7 SETX SFN SFRP2 SGK1 SHISA5 SHLD1 SHLD2 SHLD3 SHPRH SIRT1 SIRT4 SKIL SLF1 SLF2 SLFN11 SLX1A SLX1B SLX4 SMC1A SMC3 SMC5 SMCHD1 SMG1 SMYD2 SNAI1 SNAI2 SNW1 SOX4 SPATA18 SPATA22 SPDYA SPRED1 SPRED2 SPRTN SSRP1 STK11 STK33 STUB1 STXBP4 SUMO1 SUPT16H SUSD6 SUV39H1 SYCP1 SYF2 TAF1 TAF9 TAF9B TANK TAOK2 TDP1 TEX12 TEX15 TFAP4 TFDP2 TFDP3 TFPT THOC1 TICRR TIGAR TIMELESS TIPIN TIPRL TLK1 TMEM109 TMEM161A TNF TNFRSF1A TNFRSF1B TOP2A TOPBP1 TOPORS TP53 TP53BP1 TP63 TP73 TPT1 TRAF6 TREX1 TREX2 TRIAP1 TRIM28 TRIM32 TTC5 TWIST1 UBA1 UBA52 UBA7 UBB UBE2A UBE2B UBE2D3 UBE2E2 UBE2N UBE2T UBE2U UBE2V1 UBE2V2 UBE2W UBR5 UCHL5 UHRF1 UNG UPF1 USP1 USP16 USP28 USP3 USP45 UVRAG VAV3 VCP WAC WDHD1 WDR48 WDR76 WNT1 WRAP53 WRN WRNIP1 XIAP XPA XPC XRCC2 XRCC3 XRCC4 XRCC5 YAP1 YJU2 YY1 ZBTB1 ZBTB18 ZBTB3 ZBTB38 ZBTB4 ZBTB40 ZBTB42 ZBTB47 ZBTB5 ZBTB7A ZC3H12A ZDHHC16 ZMAT3 ZMPSTE24 ZNF385A ZNF652 ZNF771 ZNF830
Column: 12943_2024_2055_MOESM5_ESM.xlsx-gene_list-DDR

Genes (129): ADAM12 ADSS1 ALDOC ANG ANGPTL4 APOL6 BATF2 BNIP3 BNIP3L BST2 C10orf90 C1R CA12 CA9 CCDC71L CCL20 CCR1 CD34 CDK18 CXCL2 DDX60L DHRS3 EFNA3 EIF2AK2 ENO2 ETV7 FAM20C FARP1 FZD10 GBP2 GBP5 GJD3 GPR27 HAS1 HELZ2 HGF HLA-B HLA-F HOXD9 HSH2D HSPA1L IFI44L IFI6 IFIT1B IFIT3 IFIT5 IFITM1 IGFBP4 IGSF10 INHBA ISG15 ITGB3 JPH3 KCNMB3 KIAA1755 LAP3 LOX LRP1 MAGI2 MECOM MEFV MLKL MOV10L1 MX1 MX2 NIM1K NOS2 NRP2 NUB1 OAS1 OAS3 P4HA1 PCDH1 PDE3A PDE4B PDZD4 PFKFB4 PLA2G4D PLIN2 PLSCR1 PNPT1 PPFIA4 PRKAR2B PRSS3 RAPGEF3 RFTN1 SAA1 SAMD11 SERPINA1 SERPINE1 SERPING1 SH3BGRL2 SHPK SIRPA SLC12A3 SLC2A10 SMAD9 SP110 SPAG4 SRPX2 STAT1 STAT2 STC1 STEAP1 SYT7 TCAF2 TCIM TGFBI TGM2 TLE6 TLX1 TMTC2 TNFAIP2 TNFAIP3 TNFRSF11B TNFSF12 TPTE TRIM14 TRIM22 TSPAN1 UBE2L6 USP18 VPS37D WSCD2 XAF1 XDH ZBTB46 ZEB2 ZMYND8
Column: 12943_2024_2055_MOESM5_ESM.xlsx-gene_list-mRNA_m5C

Genes (5): ARID3A EGLN3 IRF7 MAP2K6 RPA4
Column: 12943_2024_2055_MOESM5_ESM.xlsx-gene_list-mRNA_DDR

Genes (39): ALKBH5 BAZ1B BCL2 BCL6 CASP2 CDC25C CNOT4 CTC1 ERCC3 FANCL FBXO31 GNL1 INTS3 MCM10 NFATC2 PHF21A PHLDA3 PML PRKCD PYCARD RAD18 RBBP6 RPA1 SMARCAL1 SMC6 SPIDR TAOK1 TAOK3 TFDP1 THOC5 TLK2 TRIP12 TRRAP UBC UIMC1 USP10 USP47 USP51 ZRANB3
Column: 12943_2024_2055_MOESM5_ESM.xlsx-gene_list-m5C_DDR

Paper: PMC11225205
